Paper: PMC8865668
Source: Rummagene, which extracts columns of genes from supplementary tables. Genes are given as human symbols even where the study used another organism, and not in the table's order.

Column: pone.0264398.s003.xlsx-Compounds_and_targets-Unnamed_3
Caption: and 22 bioactive compounds in Dahuang, Huangbai, Huangzhizi, Chaihu, and Baizhu of SHCZF, respectively (**S2 Table**)  162 active compounds and 457 corresponding targets of SHCZF.(XLSX)  Click here for additional data file
Genes (457): ABCA1, ABCB1, ABCG2, ABCG5, ABCG8, ACACB, ACADM, ACOT1, ACOT2, ACOT4, ACOT7, ACSL1, ACSL3, ACSL4, ACSL5, ACSL6, ADCY1, ADCY2, ADCY3, ADCY4, ADCY5, ADCY6, ADCY7, ADCY8, ADCY9, ADIPOQ, ADORA1, ADORA2A, ADRA1A, ADRA1B, ADRA1D, ADRA2A, ADRA2C, AGRN, AGT, AGTR1, AHR, AKR1B1, AKR1B10, AKT1, ALB, ALDH1A1, ALDH1A3, ALDH1B1, ALDH2, ALDH3A1, ALDH3A2, ALDH3B2, ALDH4A1, ALDH5A1, ALDH7A1, ALDH9A1, ALOX5, ANXA1, APOA1, APOA2, APOB, APOC3, APOE, APP, AR, ARG2, ARHGEF25, AVP, AVPR1A, B2M, BAAT, BCL2, BCL2L1, BDKRB1, BDNF, BLMH, CA2, CALR, CASP3, CASP8, CASP9, CAT, CCK, CCKAR, CCKBR, CCL2, CELA1, CFTR, CHRM1, CHRM3, CHRM5, CNDP2, CNR1, CNR2, COMP, CPT1A, CSF2, CTRL, CTSG, CTSS, CXCL8, CXCR4, CYCS, CYP1A1, CYP1A2, CYP2A13, CYP2B6, CYP2C19, CYP2C8, CYP2C9, CYP2D6, CYP2E1, CYP3A4, CYP4A11, CYP4A22, CYP4B1, CYP4F11, CYP4F12, CYP4X1, CYP4Z1, CYP7A1, CYSLTR1, CYSLTR2, DDC, DECR1, DLD, DRD2, DRD4, EDN1, EDN2, EDN3, EDNRA, EDNRB, EGFR, ELANE, ENOSF1, ENPEP, EP300, ERAP1, ERAP2, ESR1, F2, F2R, F2RL1, F2RL2, F2RL3, FA2H, FABP1, FABP3, FABP4, FABP5, FASN, FFAR1, FFAR2, FFAR3, FFAR4, FOS, FPR2, G6PD, GAST, GCG, GCGR, GGCT, GHSR, GIP, GLTP, GNA11, GNA14, GNA15, GNAQ, GNG2, GNRH1, GNRH2, GNRHR, GOT1, GOT2, GPC1, GPC2, GPC3, GPC4, GPC5, GPC6, GPR132, GPR17, GPR4, GPR65, GPR68, GPRC6A, GRK2, GRK5, GRM1, GRM5, GRP, GRPR, GSK3B, GSR, GSTP1, HCRT, HCRTR1, HCRTR2, HIF1A, HLA-A, HLA-B, HLA-C, HLA-G, HMGCR, HMOX1, HRH1, HRH3, HRH4, HSPG2, HTR1A, HTR1B, HTR2A, HTR2B, HTR2C, ICAM1, IGF1R, IL10, IL1A, IL1B, IL6, INS, IRS1, JUN, KALRN, KISS1, KISS1R, KNG1, LDLR, LNPEP, LPAR1, LPAR2, LPAR3, LPAR5, LPAR6, LPL, LRAT, LRP1, LRP2, LRP8, LTB4R, LTB4R2, MAOA, MAOB, MAPK1, MAPK13, MAPK14, MAPK3, MAPK7, MAPK8, MCHR1, MCHR2, MED15, MGAM, MLN, MLNR, MMP1, MMP2, MMP9, MPO, MTOR, MTRR, MYO7A, NCOA1, NDOR1, NFKBIA, NMB, NMBR, NMS, NMU, NMUR1, NMUR2, NOS2, NOS3, NPEPPS, NPFF, NPFFR1, NPFFR2, NPS, NPSR1, NPY1R, NPY2R, NPY4R2, NPY5R, NQO1, NR1H2, NR1H3, NR1I2, NR1I3, NTS, NTSR1, NTSR2, OLAH, OPN4, OPRK1, OPRM1, OXT, OXTR, P2RY1, P2RY10, P2RY2, P2RY6, PAEP, PARP1, PCSK1, PDIA3, PEX11A, PIK3CA, PLA2G1B, PLA2G2A, PLA2G2D, PLA2G2E, PLAU, PLCB1, PLCB2, PLCB3, PLIN2, PMCH, PMP2, POMC, PON1, POR, PPARA, PPARG, PPARGC1A, PROK1, PROK2, PROKR1, PROKR2, PRSS1, PRSS3, PSMA1, PSMA3, PSMA4, PSMA5, PSMA6, PSMA7, PSMA8, PSMB1, PSMB10, PSMB11, PSMB2, PSMB4, PSMB5, PSMB6, PSMB7, PSMC1, PSMC2, PSMC3, PSMC4, PSMC5, PSMC6, PSMD1, PSMD10, PSMD11, PSMD12, PSMD13, PSMD14, PSMD2, PSMD3, PSMD4, PSMD5, PSMD6, PSMD7, PSMD8, PSMD9, PSME1, PSME2, PSME3, PSME4, PSMF1, PTGER1, PTGER3, PTGFR, PTGS1, PTGS2, PTPN1, PVR, QRFP, QRFPR, RB1, RBP1, RELA, RGS18, RGS19, RGS2, RORA, RPE65, RPS27A, RXRA, SAA1, SCD, SDC1, SDC2, SDC3, SDC4, SEC61A1, SEC61A2, SEC61B, SEC61G, SELE, SIRT1, SLC27A1, SLC27A2, SLC2A1, SLC2A4, SLC3A2, SLC7A8, SP1, SRC, SREBF1, SREBF2, STAT3, SULT1A1, SULT2A1, TAC1, TAC3, TACR1, TACR2, TACR3, TBXA2R, TH, THBS1, THBS2, THBS3, THBS4, TLR2, TLR4, TMPRSS11D, TNF, TOP2A, TP53, TPO, TPP2, TRH, TRHR, TRIO, TRPA1, TRPV1, TYR, UBA52, UBB, UBC, UCP2, UGT1A1, UGT1A10, UGT1A3, UGT1A6, UGT1A7, UGT1A8, UGT1A9, UGT2B15, UGT2B17, UTS2, UTS2B, UTS2R, VCAM1, XCL1, XCL2, XCR1

Column: pone.0264398.s002.xlsx-Choleatasis-related_targets-Table_S1_Choleatasis-related_targets_from_public_databases
Caption: and DisGeNET databases, respectively. A total of 449 targets was obtained after removing duplicates (**S1 Table**)  Cholestasis-related targets from public databases.(XLSX)  Click here for additional data file
Genes (55): ABCB11, ABCB4, ABCB7, ABCC2, ABCC3, ABCC4, ALB, ALPP, ATP8B1, BCS1L, BLVRA, CCK, CP, CYP27A1, CYP3A4, CYP7A1, CYP7B1, F2, GCG, GGT1, GPBAR1, GPT, HADHA, HNF1B, HNF4A, HSD3B7, IL6, JAG1, LAP3, LCAT, NOTCH2, NR0B2, NR1H2, NR1H4, NR1I2, NR1I3, SERPINA1, SLC10A1, SLC10A2, SLC17A5, SLC22A2, SLC25A13, SLC4A2, SLC51A, SLC51B, SLCO1A2, SLCO1B1, SLPI, TFAM, TJP2, TNF, USP53, UTP4, VIPAS39, VPS33B

Column: pone.0264398.s002.xlsx-Choleatasis-related_targets-Unnamed_1
Genes (7): ABCB11, ABCB4, ATP8B1, NR1H4, TJP2, VIPAS39, VPS33B

Column: pone.0264398.s002.xlsx-Choleatasis-related_targets-Unnamed_2
Genes (390): AANAT, ABCA1, ABCB1, ABCB11, ABCB4, ABCB6, ABCC2, ABCC3, ABCC4, ABCD1, ABCG2, ABCG5, ABCG8, ACE, ACTB, ACTG2, ADAMTS13, ADH1A, ADH5, ADIPOQ, ADK, AFP, AGT, AKR1D1, AKT1, ALB, ALDH1A1, ALDH1B1, ALDH1L1, ALDH8A1, ALG8, ALPP, AMACR, AMFR, ANKS6, ANO1, ANPEP, AP1S1, APOA1, APOC3, APOE, AQP1, AQP2, AQP8, ARG1, ARR3, ASPG, ASRGL1, ATP8A1, ATP8B1, ATRNL1, AVP, B2M, BAAT, BCAP31, BCAT1, BCL2, BCL3, BCS1L, BEX4, BLVRA, BMAL1, BTG3, C1QTNF1, CADPS2, CALCA, CASP1, CASP8, CASR, CAT, CCBE1, CCL27, CCL7, CCN2, CCR2, CD14, CD34, CD44, CELA3B, CFHR5, CFTR, CHIT1, CLDN1, CLDN7, CLOCK, CLTA, CLU, COG6, COL1A1, COL6A1, CTHRC1, CTLA4, CTNNB1, CXADR, CXCL2, CXCL8, CXCR2, CXCR3, CYGB, CYP17A1, CYP1A2, CYP26A1, CYP27A1, CYP2B6, CYP2C18, CYP2C19, CYP2C9, CYP2D6, CYP3A4, CYP3A5, CYP7A1, CYP7B1, CYP8B1, DCDC2, DCN, DEFB1, DGAT2, DGUOK, DLAT, DNAJB9, DNAJC12, E2F1, EGR1, ENG, EPAS1, EPHB2, ERLEC1, ESR1, EZR, F2R, F2RL3, F3, FAH, FARSB, FBL, FBN2, FGA, FGF19, FGF21, FH, FLNB, FOXA2, FOXF1, G6PD, GABPA, GFM1, GGT1, GGTLC1, GGTLC3, GLIS3, GNAS, GNMT, GOLM1, GPBAR1, GPER1, GPT, GSTA1, GSTM1, GSTP1, GTPBP2, GUCY2D, HACL1, HADHA, HADHB, HAO2, HBB, HEY2, HFE, HJV, HMGB1, HMOX1, HNF1B, HNF4A, HOGA1, HP, HRAS, HSD17B4, HSD3B7, HSPB1, HSPB2, HSPB3, ICAM1, ID1, ID4, IFT140, IFT172, IGF1, IGF1R, IKBKG, IL1A, IL1B, IL2, IL33, IL4, IL6, INSR, ITGAM, ITPR3, JAG1, KANK1, KIAA0586, KLF5, KLHL1, KMT2C, KRAS, KRT19, KRT7, LAMP2, LIPA, LOC102724197, LOXL2, LY96, LYZ, MAF, MAFG, MAOB, MAPK1, MAPK13, MAPK14, MAPK3, MAPK8, MAT1A, MAX, MBOAT1, MINDY4, MME, MMP2, MMP7, MPV17, MYO5B, NAT10, NEK8, NFE2L2, NFXL1, NGF, NIBAN1, NLN, NLRP3, NOS2, NOS3, NOTCH2, NOTCH3, NOX4, NPC1, NPHP3, NPL, NPY, NQO1, NR0B2, NR1H2, NR1H3, NR1H4, NR1I2, NR1I3, NR3C1, NXF1, ONECUT1, OPN4, OPRM1, OTC, PAN2, PCSK1, PCSK9, PCTP, PDGFB, PDLIM3, PDYN, PEX1, PGCKA1, PHB1, PHKA2, PHKG2, PIK3CA, PIK3CB, PIK3CD, PIK3CG, PKHD1, PLA2G1B, PLA2G2A, PLA2G6, PLEC, POMC, PON1, POU2F1, POU5F1, POU5F1B, PPARA, PPARG, PPARGC1A, PRDX4, PRKAA1, PRKAA2, PRKAR1A, PRKCA, PRKCB, PROM1, PRRT2, PTBP1, PTGDS, PTPRC, PYGM, RAB11A, RARA, RBPJ, RDX, REEP5, RELA, RFLNB, RHBDF2, RIPK1, S100A12, S1PR2, SAA1, SCYL1, SEC14L2, SERPINA1, SERPINA5, SERPINE1, SIRT1, SIT1, SLC10A1, SLC10A2, SLC10A7, SLC16A2, SLC17A5, SLC22A1, SLC22A3, SLC22A7, SLC23A1, SLC23A2, SLC25A13, SLC30A10, SLC4A2, SLC51A, SLC51B, SLCO1B1, SLCO1B3, SLCO3A1, SLPI, SNAI1, SORL1, SORT1, SOST, SOX9, SPG7, SRP72, SST, STAT1, STK11, SULT1E1, SULT2A1, SULT2B1, SUMO1, SYCE1L, TAC1, TAPBP, TFAM, TIMP1, TJP1, TJP2, TLR2, TMED7, TMEM117, TNF, TNFSF10, TP53, TRIM13, TRPC5, UBA5, UGT1A1, UGT1A10, UGT1A3, UGT1A4, UGT1A6, UGT1A7, UGT1A8, UGT2B4, UNC45A, USO1, USP53, UTP4, VCAM1, VDR, VIL1, VIPAS39, VPS33B, WDR35, WIPI1, XDH, XPR1

Column: pone.0264398.s002.xlsx-Choleatasis-related_targets-Unnamed_3
Genes (399): AANAT, ABCA1, ABCB1, ABCB11, ABCB4, ABCB6, ABCB7, ABCC2, ABCC3, ABCC4, ABCD1, ABCG2, ABCG5, ABCG8, ACE, ACTB, ACTG2, ADAMTS13, ADH1A, ADH5, ADIPOQ, ADK, AFP, AGT, AKR1D1, AKT1, ALB, ALDH1A1, ALDH1B1, ALDH1L1, ALDH8A1, ALG8, ALPP, AMACR, AMFR, ANKS6, ANO1, ANPEP, AP1S1, APOA1, APOC3, APOE, AQP1, AQP2, AQP8, ARG1, ARR3, ASPG, ASRGL1, ATP8A1, ATP8B1, ATRNL1, AVP, B2M, BAAT, BCAP31, BCAT1, BCL2, BCL3, BCS1L, BEX4, BLVRA, BMAL1, BTG3, C1QTNF1, CADPS2, CALCA, CASP1, CASP8, CASR, CAT, CCBE1, CCK, CCL27, CCL7, CCN2, CCR2, CD14, CD34, CD44, CELA3B, CFHR5, CFTR, CHIT1, CLDN1, CLDN7, CLOCK, CLTA, CLU, COG6, COL1A1, COL6A1, CP, CTHRC1, CTLA4, CTNNB1, CXADR, CXCL2, CXCL8, CXCR2, CXCR3, CYGB, CYP17A1, CYP1A2, CYP26A1, CYP27A1, CYP2B6, CYP2C18, CYP2C19, CYP2C9, CYP2D6, CYP3A4, CYP3A5, CYP7A1, CYP7B1, CYP8B1, DCDC2, DCN, DEFB1, DGAT2, DGUOK, DLAT, DNAJB9, DNAJC12, E2F1, EGR1, ENG, EPAS1, EPHB2, ERLEC1, ESR1, EZR, F2, F2R, F2RL3, F3, FAH, FARSB, FBL, FBN2, FGA, FGF19, FGF21, FH, FLNB, FOXA2, FOXF1, G6PD, GABPA, GCG, GFM1, GGT1, GGTLC1, GGTLC3, GLIS3, GNAS, GNMT, GOLM1, GPBAR1, GPER1, GPT, GSTA1, GSTM1, GSTP1, GTPBP2, GUCY2D, HACL1, HADHA, HADHB, HAO2, HBB, HEY2, HFE, HJV, HMGB1, HMOX1, HNF1B, HNF4A, HOGA1, HP, HRAS, HSD17B4, HSD3B7, HSPB1, HSPB2, HSPB3, ICAM1, ID1, ID4, IFT140, IFT172, IGF1, IGF1R, IKBKG, IL1A, IL1B, IL2, IL33, IL4, IL6, INSR, ITGAM, ITPR3, JAG1, KANK1, KIAA0586, KLF5, KLHL1, KMT2C, KRAS, KRT19, KRT7, LAMP2, LAP3, LCAT, LIPA, LOC102724197, LOXL2, LY96, LYZ, MAF, MAFG, MAOB, MAPK1, MAPK13, MAPK14, MAPK3, MAPK8, MAT1A, MAX, MBOAT1, MINDY4, MME, MMP2, MMP7, MPV17, MYO5B, NAT10, NEK8, NFE2L2, NFXL1, NGF, NIBAN1, NLN, NLRP3, NOS2, NOS3, NOTCH2, NOTCH3, NOX4, NPC1, NPHP3, NPL, NPY, NQO1, NR0B2, NR1H2, NR1H3, NR1H4, NR1I2, NR1I3, NR3C1, NXF1, ONECUT1, OPN4, OPRM1, OTC, PAN2, PCSK1, PCSK9, PCTP, PDGFB, PDLIM3, PDYN, PEX1, PGCKA1, PHB1, PHKA2, PHKG2, PIK3CA, PIK3CB, PIK3CD, PIK3CG, PKHD1, PLA2G1B, PLA2G2A, PLA2G6, PLEC, POMC, PON1, POU2F1, POU5F1, POU5F1B, PPARA, PPARG, PPARGC1A, PRDX4, PRKAA1, PRKAA2, PRKAR1A, PRKCA, PRKCB, PROM1, PRRT2, PTBP1, PTGDS, PTPRC, PYGM, RAB11A, RARA, RBPJ, RDX, REEP5, RELA, RFLNB, RHBDF2, RIPK1, S100A12, S1PR2, SAA1, SCYL1, SEC14L2, SERPINA1, SERPINA5, SERPINE1, SIRT1, SIT1, SLC10A1, SLC10A2, SLC10A7, SLC16A2, SLC17A5, SLC22A1, SLC22A2, SLC22A3, SLC22A7, SLC23A1, SLC23A2, SLC25A13, SLC30A10, SLC4A2, SLC51A, SLC51B, SLCO1A2, SLCO1B1, SLCO1B3, SLCO3A1, SLPI, SNAI1, SORL1, SORT1, SOST, SOX9, SPG7, SRP72, SST, STAT1, STK11, SULT1E1, SULT2A1, SULT2B1, SUMO1, SYCE1L, TAC1, TAPBP, TFAM, TIMP1, TJP1, TJP2, TLR2, TMED7, TMEM117, TNF, TNFSF10, TP53, TRIM13, TRPC5, UBA5, UGT1A1, UGT1A10, UGT1A3, UGT1A4, UGT1A6, UGT1A7, UGT1A8, UGT2B4, UNC45A, USO1, USP53, UTP4, VCAM1, VDR, VIL1, VIPAS39, VPS33B, WDR35, WIPI1, XDH, XPR1

Column: pone.0264398.s004.docx-0-PDB
Caption: active compounds with top 10 hub target proteins were all less than -5 kcal/mol (**S3 Table**)  Molecular docking of seven bioactive compounds and top 10 targets.(DOCX)  Click here for additional data file
Genes (10): AKT1, ALB, APOE, IL1B, IL6, MAPK3, PPARA, PPARG, TNF, TP53
